Paper: PMC6883077 (part 7 of 10)
Source: Rummagene, which extracts columns of genes from supplementary tables. Genes are given as human symbols even where the study used another organism, and not in the table's order.

Column: 41467_2019_12713_MOESM6_ESM.xlsx-flat_sets_of_top_genes-Unnamed_62
Caption: GE dataset of human DLBCL samples available at time of this analysis with 498 patients**3**  Supplementary Data 3
Genes (1014): ABCA2, ABCA4, ABCB6, ABCC8, ABLIM2, ABO, ABTB1, ACAD10, ACAN, ACCS, ACOT11, ACRBP, ACTL7B, ACVR2B, ADAM8, ADAM9, ADARB1, ADAT3, ADCY1, ADCYAP1R1, ADGRB2, ADIG, AEBP2, AGAP2, AGER, AGPAT2, AIRE, AKAP8L, AKR1C1, AKT2, ALDH1L1, ALDH3B1, ALDH4A1, ALKBH7, ALPI, ALX4, AMELX, AMER3, AMOTL1, AMZ1, ANAPC2, ANKRD13A, ANKRD13D, ANKRD53, ANO2, ANXA11, AOPEP, AP3D1, APOA1, APOA2, APOM, AQP12A, AQP2, AREL1, ARHGAP17, ARHGAP9, ARHGDIG, ARHGEF12, ARL3, ARSD, ARSK, ART1, ARTN, ASB10, ASTN2, ATG16L2, ATOH8, ATP2A2, ATP4A, ATP4B, ATP5MG, ATP5PD, ATP6V0C, ATXN3, AUTS2, AVPR1A, AXIN2, B3GNT6, B3GNT7, B4GALNT2, B4GALNT4, B4GALT7, B9D1, BANF2, BANP, BCL3, BCORL1, BHLHE22, BICDL1, BIRC7, BPIFB6, BRPF3, BSND, BTBD19, BTD, BTNL8, C10orf53, C11orf21, C19orf25, C1QA, C1QC, C1QTNF1, C1orf116, C1orf167, C1orf53, C20orf203, C22orf15, C4BPA, CA4, CACNA1A, CACNA1G, CACNA1S, CACNG2, CACNG4, CACNG6, CACTIN, CADM4, CALB2, CALCA, CALHM3, CALML6, CALN1, CAMK2B, CAMK2N2, CAMKK1, CAPG, CAPS, CARHSP1, CARMIL3, CASP10, CASP9, CASR, CASZ1, CAVIN1, CBLC, CBLN4, CCDC116, CCDC13, CCDC159, CCDC27, CCDC57, CCDC60, CCDC61, CCDC69, CCDC8, CCDC88A, CCL1, CCL24, CCNO, CCNQ, CD276, CD300LB, CD300LG, CD44, CDC34, CDC50B, CDH15, CDH16, CDH23, CDK15, CDK5R2, CDK5RAP2, CDRT15, CDSN, CEACAM3, CELA3B, CEP104, CEP89, CETN3, CFAP276, CFAP74, CFC1, CFLAR, CHI3L1, CHRNA4, CHST15, CHST3, CIB4, CILP2, CIMIP2C, CKM, CLCN2, CLDN3, CLEC10A, CLIC3, CLPB, CLPP, CLTB, CLUL1, CMTM4, CNGA4, CNTFR, COBL, COL13A1, COL17A1, COMT, COPZ2, COX4I2, CPLANE2, CRACR2B, CREB3L1, CRYBA4, CRYBG2, CSH2, CSHL1, CSMD2, CSNK1E, CST6, CTRC, CTU2, CTXN1, CUL9, CXXC1, CXorf51A, CYP17A1, CYP26B1, CYP2A6, CYP2E1, CYP46A1, DAB2, DAB2IP, DAPK3, DCAF1, DDC, DDX11, DDX28, DDX51, DEAF1, DEFB105A, DEFB106A, DEGS2, DGKK, DHCR7, DHPS, DHRS7C, DHX34, DHX38, DIPK1B, DIRAS1, DIXDC1, DLGAP4, DLK2, DLX6, DMAC2L, DMRTC1, DNAH1, DNAH3, DNAH6, DNAH9, DNAJA4, DNAJB9, DNASE1, DOCK6, DOT1L, DPP6, DPPA4, DPYS, DRAXIN, DSE, DSPP, DUX4, DUX5, E4F1, ECE1, EEF1D, EFR3B, EHD1, ELF3, ELFN2, ELMOD1, ELP6, ELSPBP1, EML2, EML6, ENDOV, ENG, ENPP7, EPHA1, EPHB3, EPN2, ERBB3, ERVK3-1, ESD, ESPNL, ESR1, ESRRB, ETNK2, EVA1B, EVI5, EVI5L, EVPL, EWSR1, EXD3, EXOC3L4, EXOSC3, EYA1, FAHD2A, FAM110A, FAM156A, FAM186B, FAM234B, FAM236A, FANCA, FATE1, FBRSL1, FBXL18, FBXW4, FCHO1, FCN2, FDX2, FEM1A, FGF22, FGF8, FGFR2, FGFR3, FGFR4, FGFRL1, FHIP2B, FKBP8, FLCN, FLT3LG, FLT4, FOSL2, FOXP2, FRAS1, FREY1, FRMD1, FRMD4A, FRMPD1, FRRS1L, FRS3, FTCD, FYB2, G6PC1, GABRD, GADD45GIP1, GAGE1, GAL, GAL3ST1, GALE, GALNT17, GALR2, GAMT, GAP43, GAREM2, GARIN4, GAST, GATA2, GATA4, GBX2, GCGR, GDF1, GGACT, GHITM, GID8, GIPC3, GJB3, GJD4, GLP1R, GLRA2, GLYCTK, GMEB1, GNB3, GNPTG, GP1BB, GPC1, GPC3, GPLD1, GPR137, GPR161, GPR17, GPR26, GPRC5B, GPT2, GPX2, GRAP2, GRB10, GRIA3, GRID1, GRIK5, GRIN3B, GRK6, GRM2, GSG1, GSTZ1, GUCA2B, H1-8, H2AP, H4C9, HACL2, HAPLN1, HBG1, HDAC5, HGSNAT, HIBADH, HIC2, HLA-F, HMCN2, HMGB4, HNF4A, HOXA10, HOXA11, HOXC10, HOXD4, HOXD9, HS6ST1, HSPB1, HSPB9, HTR3C, HUS1B, ICAM2, ICOSLG, ID4, IFNLR1, IFT122, IFT140, IFT80, IGLON5, IGSF9, IL12RB1, IL17RC, IL25, IL27, IL31RA, INO80B, INSL3, INSYN1, INTS1, IQCF2, IQSEC2, IRGC, IRX2, ISM1, ITGA9, ITPK1, IZUMO2, JAG2, JAKMIP3, JOSD2, JRK, JUND, JUP, KALRN, KAZN, KCNF1, KCNJ11, KCNJ12, KCNJ15, KCNJ6, KCNT1, KCTD18, KHK, KIAA0040, KIAA1217, KIF19, KIF1A, KIF1C, KIF6, KLF11, KLF17, KLF4, KLF6, KLHDC10, KLHDC7A, KLHL1, KLHL17, KLHL35, KLK13, KLK2, KLK7, KLK8, KNCN, KNDC1, KRABD1, KREMEN1, KRT15, KRT16, KRT3, KRT33A, KRT74, KRT78, KRT82, KRT9, KRTAP13-1, KRTAP3-2, KRTAP9-2, LACRT, LAMB3, LARP1B, LCE1B, LDLR, LENEP, LHX4, LIG1, LILRA5, LILRB1, LMAN2, LMF1, LMX1B, LPAR3, LRRC27, LRRC43, LRRC4C, LRTM2, LSM14B, LSMEM2, LTBP4, LTC4S, LY6D, MAD1L1, MAG, MAML3, MAP1A, MAP1S, MAP2K7, MAPK15, MAPK8IP2, MAPK8IP3, MAPKAPK2, MARVELD1, MARVELD3, MAST2, MAST4, MBD3L2, MBLAC1, MBP, MCF2, MCF2L, MCOLN3, MEGF11, METTL27, MFSD2A, MIB2, MKS1, MLN, MMAB, MMP11, MMP16, MMP17, MMP25, MOG, MOK, MPHOSPH8, MPZL1, MRPL39, MRPS12, MSLN, MT3, MXD4, MYADML2, MYH11, MYH14, MYH3, MYL10, MYL4, MYOM3, MYORG, MYOZ3, MYRF, MYT1, NACC1, NBEAL2, NBL1, NBPF3, NCAM1, NDUFA10, NEK9, NEMP2, NFIB, NFIX, NFKBIB, NFRKB, NFYA, NGB, NKX1-1, NKX2-1, NKX2-8, NMUR1, NOL9, NOS1AP, NOX1, NPPB, NPY2R, NR6A1, NRG1, NT5C, NTRK3, NUCB1, NUDT16, NUDT17, NUP210, NUP214, NXPE1, NXPH2, OBSL1, OGDH, OGFOD2, ONECUT2, ONECUT3, OPA3, OPCML, OPRL1, OR1C1, OR2L2, ORC6, OS9, OTOP2, OTUB2, OTUD5, OVOL1, OXER1, PAFAH1B3, PALM2AKAP2, PAPLN, PAPPA2, PARP10, PARVB, PATZ1, PAX1, PCDHA2, PCDHA5, PCGF3, PCP4, PDE7B, PDGFB, PDGFRB, PDHA2, PDPK1, PDXK, PEAK1, PER1, PEX16, PFDN4, PFKFB1, PGAP4, PGD, PGLYRP1, PGM2L1, PHACTR1, PHF7, PIANP, PIK3R6, PILRA, PKD1, PKLR, PKNOX2, PKP3, PLA2G2F, PLA2G4C, PLA2G5, PLAAT5, PLCH1, PLEC, PLEKHG4B, PLIN5, PLK5, PLPP2, PLSCR2, PLXNA4, PLXNB2, PNKD, POFUT1, POLD3, POLDIP3, POLL, POM121L12, POU2F2, POU4F3, POU6F2, PPP1R37, PPP2R2C, PPP2R5A, PPP2R5B, PRAP1, PRDM12, PRDM14, PRDM16, PRKAR1B, PRKRIP1, PRMT1, PROK1, PRPF6, PRPH, PRPSAP1, PRR9, PSAPL1, PSEN2, PSG7, PTBP1, PTCHD4, PTGER1, PTGIR, PTH2, PTPN21, PTPN5, PUDP, PWP2, PYDC1, QSOX1, QTGAL, RAB26, RAD9A, RAE1, RALB, RANGAP1, RAP1A, RAPGEF1, RASGEF1C, RASL10B, RBM33, RBPMS, RBSN, RCAN1, RCE1, RET, REXO1, RGR, RGS4, RHBDF1, RHBDL2, RHEB, RHOD, RHOT2, RIMBP2, RIMS3, RIN2, RNF17, RNF170, RNF207, RNF24, RNF31, RNF5, RNLS, RPN1, RPS6KA2, RPUSD3, RPUSD4, RSPH3, RUNX1T1, S1PR5, SALL3, SAMD11, SAP30, SAP30BP, SCARF2, SCGB3A1, SCTR, SDHC, SDK2, SEC11A, SELENOW, SEMA3G, SEMA4C, SERF2, SERPINA7, SERPINB1, SEZ6L2, SFRP1, SH2D5, SHC3, SHH, SHISA9, SHMT2, SIGLEC11, SIL1, SIPA1L3, SLAMF7, SLC12A1, SLC12A4, SLC13A4, SLC16A3, SLC1A7, SLC22A25, SLC22A7, SLC22A8, SLC24A2, SLC24A4, SLC25A1, SLC27A5, SLC2A4RG, SLC2A5, SLC35F6, SLC38A10, SLC39A5, SLC39A7, SLC4A11, SLC4A9, SLC6A6, SLC6A8, SLC9A3, SLURP1, SLX4, SMARCA4, SMIM1, SMOX, SMYD1, SNAPC4, SNRNP35, SNRPG, SNX33, SOCS3, SORBS1, SPANXC, SPATA21, SPATA25, SPATA31E1, SPATA32, SPATA33, SPATA6L, SPDEF, SPINT1, SPPL2C, SRC, SRF, SS18, SSTR3, SSU72, ST14, ST3GAL1, ST3GAL6, ST6GALNAC5, ST8SIA3, STAMBPL1, STARD10, STAT5B, STK10, STK11, STOX2, STX6, STXBP2, SYK, SYN1, SYT13, SYT15, SYT4, SYT8, SZRD1, TACR1, TBC1D5, TBX1, TBX10, TBX5, TBXA2R, TCEA2, TCF20, TCF4, TCP10L, TEAD4, TEDC2, TEKT5, TES, TEX22, TEX44, TFDP3, TFF3, TGM3, TGM4, TGM6, TH, THBS4, THRA, TICRR, TIMP2, TIRAP, TJP3, TLE2, TLE6, TLX1, TLX2, TMBIM4, TMC5, TMCO4, TMEM11, TMEM120A, TMEM132A, TMEM151B, TMEM160, TMEM161A, TMEM179, TMEM186, TMEM204, TMEM213, TMEM239, TMEM259, TMEM37, TMEM52, TMEM9, TMPRSS5, TNFRSF10C, TNFRSF18, TNFSF14, TNK2, TNPO3, TNRC18, TOLLIP, TP53I11, TP73, TPCN1, TPPP2, TPSAB1, TPSG1, TRABD, TRABD2B, TRAF7, TRAIP, TRARG1, TREML1, TRIM29, TRIM31, TRIM36, TRIM50, TRIM7, TRMT61A, TRO, TROAP, TRPV4, TRPV6, TSKS, TSPAN17, TSPAN9, TSPEAR, TSR3, TSSK2, TTC23L, TTC39A, TTLL2, TTLL4, TUBGCP2, TUT1, TXNDC2, UBE2H, UBN1, UBXN6, UCN2, UGGT1, ULBP2, ULBP3, UNC13D, UNC5B, UPF3A, UQCC5, URGCP, UROC1, UROS, USB1, USP22, USP39, USP47, USP6, USP7, VAX2, VN1R1, VN1R4, VNN2, VOPP1, VPS18, VPS45, VRTN, VSTM4, VTN, WBP4, WDR27, WDR4, WDR74, WEE1, WFDC12, WFDC2, WIZ, WNK2, WNT4, WNT9A, WWC1, WWC2, XAGE3, XIRP1, ZBTB47, ZBTB7A, ZC3HAV1, ZC3HC1, ZCCHC14, ZDHHC18, ZDHHC24, ZER1, ZFHX3, ZFP36L2, ZFP57, ZFR2, ZFYVE28, ZIC5, ZKSCAN5, ZMIZ1, ZMYM2, ZMYM3, ZMYND10, ZNF133, ZNF169, ZNF280D, ZNF286A, ZNF408, ZNF419, ZNF428, ZNF497, ZNF516, ZNF517, ZNF555, ZNF584, ZNF599, ZNF707, ZNF71, ZNF777, ZNF800, ZP1, ZSCAN2, ZSWIM7

Column: 41467_2019_12713_MOESM6_ESM.xlsx-flat_sets_of_top_genes-Unnamed_63
Caption: GE dataset of human DLBCL samples available at time of this analysis with 498 patients**3**  Supplementary Data 3
Genes (306): AASDHPPT, ACP1, ACSL3, ACTR10, ACTR2, ADGRL1, AGTR2, AIM2, ALDH1L1, ALPK1, ANAPC11, ANGPTL1, ANKRD46, ANP32E, AP1S2, ARFGEF2, ARHGAP30, ARHGEF39, ARID4A, ARMC1, ARNT, ASH1L, ASPH, ASXL2, ATAD2, ATAD2B, ATF6, ATL2, ATP6V1C1, ATP6V1G1, AVPR2, BAG5, BBS1, BBX, BCAP29, BRIP1, C3orf38, C5, CABLES2, CACYBP, CALM1, CAMKMT, CARF, CBFB, CBR4, CCNE2, CCR6, CD1C, CDC25A, CDC73, CDK1, CDNF, CDS2, CENPE, CENPL, CFAP46, CHD7, CIP2A, CKLF, CLGN, CLHC1, CNOT4, COA1, COG2, COP1, COPA, COX20, CPNE8, CROT, CTNNA3, CTSS, CUL3, DARS2, DBF4B, DCAF13, DCAF6, DCAF8, DEDD, DHFR2, DNAI7, DNAJB6, DNAJC15, DPF3, DSCAML1, DTWD1, DUS4L, DUSP12, DYNC1LI1, EAF1, EDDM3A, EFCAB11, ELK4, ELOA, ENSA, EPS15L1, FAM3C, FBXO43, FCGR2A, FCGR2B, FCGR2C, FCRL2, FCRL4, FCRL5, FCRLA, FCRLB, FEZ2, FGF14, FIRRM, FKBP4, FMO4, FNDC1, FOXN3, FSAF1, GABPB2, GAPT, GEMIN2, GHR, GIT2, GLMP, GMCL1, GNA13, GNG4, GORAB, GPATCH4, GPBP1L1, GPR52, GYPA, HDGF, HHEX, HOXA3, HOXC10, HSD3B2, HSPA6, IDUA, IFNAR2, IL38, IQGAP3, ISG20L2, JADE1, KCTD18, KCTD4, KLHL20, KLHL22, KMO, KMT2C, KRTAP4-9, LARP4B, LCN12, LHX8, LIN7C, LY9, LYRM7, MAPK1, MAPKAP1, MCL1, MCM10, METTL13, METTL18, METTL21A, METTL6, MFSD8, MIB1, MOB1A, MPC2, MR1, MRS2, MTHFS, MYBL1, NAA40, NAP1L3, NAPEPLD, NCOA6, NCSTN, NDUFA5, NEUROD4, NF1, NIPSNAP3B, NLRP5, NME7, NOS1, NPFF, NR3C1, NUF2, NXPE3, OARD1, OAT, OSGIN2, PAPPA2, PCDHGC3, PDE6D, PDK3, PDP1, PHTF2, PLA2G7, PLEKHA3, POGK, POGZ, POLR3A, POU2F1, PPIL6, PPM1B, PPM1D, PPP4R3B, PRDX6, PRRC2C, PRSS55, PSG3, PSME3, RAB12, RAB14, RABGAP1, RALGPS2, RALYL, RAPGEF5, RC3H1, RCBTB1, RCSD1, RGS5, RHBDD1, RIT1, RMC1, RMDN1, RNF170, RNF2, RO60, RSBN1, RUNDC3B, SAE1, SCAF4, SCAI, SCAMP1, SCGB1C1, SCYL3, SDHC, SEC22C, SEMA7A, SENP1, SFT2D2, SH2D3C, SHISA3, SHPK, SLAMF6, SLC12A1, SLC15A2, SLC25A44, SLC35D1, SLC35F5, SLC36A4, SLC46A1, SLC4A8, SMC2, SNAPC3, SPATA1, SRPK2, ST6GALNAC5, STRN, SUCO, TADA1, TAS2R3, TBC1D31, TDRKH, TENT5D, THAP5, TIPRL, TLK2, TMCO1, TMEM168, TMEM64, TPM3, TRIM9, TRO, TRPV1, TTF2, TTLL3, TULP2, TYW5, UBA1, UBE2B, UBE2W, UBE2Z, UBQLN1, UBR7, UHMK1, USP29, VAMP4, VPS35L, VRK1, WAC, WDR26, YME1L1, ZBTB26, ZBTB37, ZC3H11A, ZDHHC2, ZNF117, ZNF124, ZNF37A, ZNF397, ZNF398, ZNF407, ZNF443, ZNF512, ZNF527, ZNF778, ZNF85, ZPBP2

Column: 41467_2019_12713_MOESM6_ESM.xlsx-flat_sets_of_top_genes-Unnamed_64
Caption: GE dataset of human DLBCL samples available at time of this analysis with 498 patients**3**  Supplementary Data 3
Genes (257): AAK1, ACD, ACP2, ACVR1B, ACVRL1, ADAM28, ADAM8, ADAMTSL1, ADIPOR1, AFAP1L1, AGFG1, AKTIP, ALG9, AMD1, AMH, AMOTL1, ANAPC5, ANKRD10, ANKS3, ARHGAP28, ARHGEF12, ARID1B, ARMC5, ARMC7, ARMC9, ARPP19, ASAH1, ATP2B4, ATP5F1D, BCAT1, BIVM, C14orf119, C18orf21, C19orf53, C2CD4B, C8orf82, CAPN3, CASP2, CCNL2, CCT2, CDC42BPG, CFAP410, CFAP97, CFB, CHCHD5, CHD2, CHMP7, CHST13, CLINT1, CMBL, CNOT3, CNTROB, COX7C, CPXM1, CRTAP, CRYBB2, CTSG, DBN1, DDX3X, DEDD2, DEPP1, DGKQ, DHX30, DNAAF1, DPYSL5, DRC11, DUSP6, DYNC1H1, EEF1A1, EFEMP2, EFTUD2, EHD1, EHD2, EHD4, EIF4B, ENTREP2, EPM2A, ERI3, ERP29, ETV6, EZR, FAM32A, FASTK, FCAR, FERMT2, FGF11, FKBP2, FKRP, FLVCR2, FUS, GAB1, GAB3, GALNT2, GCNT3, GIT2, GNG11, GOLGA8A, GPAA1, GRAMD1A, GSK3B, GSTP1, GTF2E2, HAS1, HECTD1, HMGA1, HNF1A, HPGD, HSP90AB1, IFI44L, INTS11, IP6K2, JARID2, KTN1, LATS2, LDLRAD4, LEPROTL1, LMNA, LPCAT3, LPIN1, LSS, MALSU1, MAN1A2, MANBAL, MAOA, MAPKAP1, MARK4, MDGA1, MICOS13, MORF4L1, MPRIP, MRPL52, MRPS18B, MST1, MTMR11, MTO1, MYDGF, MYLK3, NCOA5, NCS1, NDUFA2, NENF, NFATC4, NFYA, NGDN, NGRN, NIBAN3, NKIRAS2, NOP14, NR4A1, NREP, ONECUT3, OR1A1, OSMR, OVOL1, P4HA2, PANK4, PARP6, PDE3A, PDE4B, PDE4D, PDGFRB, PDZD7, PEBP1, PHF1, PICK1, PLD4, PLXNA2, PMAIP1, PNMT, PPA2, PPDPF, PPP1R37, PPP1R3F, PPT2, PRDM15, PRDX2, PSD4, PSMB5, PTPRH, QTMAN, RAB34, RABGGTB, RBM19, RDH13, REC8, REXO2, RIN1, RNF26, RPS3, RPS6KB2, RRP1, RYBP, SAMSN1, SDF4, SEC13, SEMA4C, SEMA6B, SIVA1, SLC16A5, SLC22A31, SLC30A4, SLC37A3, SLC39A3, SLC52A1, SPG21, SPNS3, SRRD, SSRP1, ST6GALNAC4, STARD10, STARD3, STRBP, SURF4, SYS1, TBC1D1, TBC1D15, TBC1D4, TBC1D8, TBXAS1, TCEA2, TCEAL3, TCEAL4, TCF3, TCF4, TCP1, TG, THRA, THY1, THYN1, TLE4, TMEM129, TMEM132A, TRAM2, TRIM25, TRPM2, TRPM7, TSKS, TST, TUBA1B, UNKL, UQCC2, UQCRFS1, USP15, WDR72, XRCC6, YBX3, ZBTB10, ZDHHC21, ZFP1, ZNF12, ZNF287, ZNF358, ZNF460, ZNF585A, ZNF587, ZNF609, ZNF641

Column: 41467_2019_12713_MOESM6_ESM.xlsx-flat_sets_of_top_genes-Unnamed_65
Caption: GE dataset of human DLBCL samples available at time of this analysis with 498 patients**3**  Supplementary Data 3
Genes (20): ARHGAP25, BCL2A1, CD37, CIITA, DNAH7, GCNT2, GRHPR, ING5, KRT80, ME1, NIBAN3, PPP1R3A, RBMS1, SLC25A37, SLC6A16, SLC6A6, SPIB, TEAD2, TSC22D2, ZNF577

Column: 41467_2019_12713_MOESM6_ESM.xlsx-flat_sets_of_top_genes-Unnamed_66
Caption: GE dataset of human DLBCL samples available at time of this analysis with 498 patients**3**  Supplementary Data 3
Genes (169): AFF1, ALG5, AQP3, ARF4, ARHGAP29, ARID3A, ARL4C, ARMCX3, ATP8B2, BCLAF1, BHLHE41, BMP6, CALR, CALU, CANX, CASP10, CCDC117, CCDC163, CCDC18, CDC34, CDKN1B, CEACAM21, CEP128, CFAP54, CHST2, CKAP4, CLPTM1L, COPG1, CPEB4, CPNE5, CRELD2, CUTA, CXCR4, CYTIP, DDOST, DENND6B, DERL1, DERL3, DGKE, DNAJB11, DNAJB9, DNAJC3, EDEM1, EIF5, ELL2, ERLEC1, FKBP11, FNDC3A, FUT8, GALK2, GLCCI1, GMPPB, GNL3, GPR183, GPRIN3, HDAC9, HERPUD1, HNRNPD, HSCB, HSP90B1, HSPA13, HSPA5, IFNAR2, IKBIP, IRF4, ISG20, JCHAIN, KCNA3, KCNAB1, KCNN3, KDELR2, KRTCAP2, LAPTM5, LARP1B, LAX1, LMAN1, LRRK1, MAN1A1, MANEA, MANF, MBNL2, MCL1, MLKL, MORF4L2, MTDH, MYDGF, MZB1, NANS, NDUFA2, NOL9, NOMO1, NUCB2, NUS1, NXPE3, OGFOD3, OGT, ORC3, P4HB, PCCA, PDIA4, PDIA6, PDK1, PIM2, POU2AF1, PPIB, PRDM1, PRDM15, PRDX4, PREB, RHBDD1, RPN2, RRM2, RUSF1, SAMD9L, SAR1B, SARAF, SEC11C, SEC14L1, SEC23B, SEC24A, SEC24D, SEC63, SELENOK, SEMA4A, SERP1, SETDB2, SLC33A1, SLC35B1, SLC39A6, SLC44A1, SMARCA5, SPATS2, SPCS2, SPCS3, SRPRA, SRPRB, SSR1, SSR3, SSR4, ST6GAL1, STT3A, SUB1, TBL1XR1, TENT5C, TMED2, TMED9, TMEM154, TMEM184B, TMEM214, TMEM59, TNFRSF17, TPD52, TPP2, TRAM1, TRAM2, TRIB1, TXNDC15, TXNDC5, UBA5, UBE2J1, UBXN4, UFM1, UGGT1, USP48, WIPI1, XBP1, ZBED2, ZBP1, ZNF706

Column: 41467_2019_12713_MOESM6_ESM.xlsx-flat_sets_of_top_genes-Unnamed_67
Caption: GE dataset of human DLBCL samples available at time of this analysis with 498 patients**3**  Supplementary Data 3
Genes (34): ARPC5L, BCAT1, C5AR1, CAMSAP2, CCR7, CD274, CRTC3, CYSLTR1, DEPP1, ELL2, EPHA4, ERCC6L2, FURIN, HILPDA, IL21R, IL2RA, IL2RB, KSR1, NUDT4B, PTPRR, RAB29, RORA, RYBP, SLC12A6, SLC16A10, SLC41A1, STK38L, TET2, TNIK, TSHZ2, ZBED2, ZNF281, ZNF709, ZNRF1

Column: 41467_2019_12713_MOESM6_ESM.xlsx-flat_sets_of_top_genes-Unnamed_68
Caption: GE dataset of human DLBCL samples available at time of this analysis with 498 patients**3**  Supplementary Data 3
Genes (53): BCL11B, CCL5, CCR5, CD2, CD244, CD3D, CD3E, CD3G, CD8A, CD8B, CD96, CRTAM, CST7, CXCL9, DENND2D, DTHD1, EOMES, GIMAP1, GIMAP4, GIMAP5, GIMAP6, GIMAP7, GPR174, GZMA, GZMB, GZMH, GZMK, IL2RB, INPP4B, ITGA4, ITK, ITM2A, JAKMIP1, KLRC3, KLRG1, KLRK1, LAT, LCK, LYST, NCOR2, NKG7, PRF1, PRKCH, RAB27A, RASGEF1A, SAMD3, SH2D1A, SIRPG, TARP, TC2N, THEMIS, TRAT1, YME1L1

Column: 41467_2019_12713_MOESM6_ESM.xlsx-flat_sets_of_top_genes-Unnamed_69
Caption: GE dataset of human DLBCL samples available at time of this analysis with 498 patients**3**  Supplementary Data 3
Genes (20): C3, CCL19, CD226, CD28, CLU, CTLA4, FOXP3, HS3ST3B1, ICA1, ICOS, LEF1, MAF, MAL, SNX20, SPOCK2, SPSB1, TBC1D4, THADA, TIAM1, TNFRSF4

Column: 41467_2019_12713_MOESM6_ESM.xlsx-flat_sets_of_top_genes-Unnamed_70
Caption: GE dataset of human DLBCL samples available at time of this analysis with 498 patients**3**  Supplementary Data 3
Genes (10): ABI3BP, C3orf80, CILP, FXYD6, LTBP2, PMEPA1, ROBO1, THBS4, TIMP3, TNS1

Column: 41467_2019_12713_MOESM6_ESM.xlsx-flat_sets_of_top_genes-Unnamed_71
Caption: GE dataset of human DLBCL samples available at time of this analysis with 498 patients**3**  Supplementary Data 3
Genes (11): CIITA, HLA-DMA, HLA-DMB, HLA-DOA, HLA-DOB, HLA-DPA1, HLA-DPB1, HLA-DQA1, HLA-DQB1, HLA-DRA, HLA-DRB1

Column: 41467_2019_12713_MOESM6_ESM.xlsx-flat_sets_of_top_genes-Unnamed_73
Caption: GE dataset of human DLBCL samples available at time of this analysis with 498 patients**3**  Supplementary Data 3
Genes (113): ABCC10, ADD1, ANAPC11, ANGEL2, APOBEC3G, APP, ARF6, ARGLU1, ATP6V0E1, BBIP1, BORCS8, BRD4, BTF3, C5orf24, CEP20, CEP97, CHCHD3, CTBP1, DDX24, DNMT3A, EFCAB14, ERICH1, EWSR1, FAM120A, FBXO3, FLCN, G3BP1, GAB1, GGCX, GID4, HMGB1, HNRNPA1, HNRNPH1, HNRNPU, HNRNPUL1, IGFBP7, IRF2BPL, ITM2B, JADE1, LUC7L, LUC7L2, MAML1, MAT2B, MAU2, MDM2, MED13L, MNT, MRPL20, MRPL57, MRPS18B, MTPN, MYLK, N4BP2L2, NAA60, NBPF12, NDUFB2, NDUFB8, NHLRC2, NOMO1, NOP53, NPM1, NUCKS1, NUP153, PABPC3, PAPOLA, PCM1, PDCD4, PHF2, PRRC2C, RAB21, RAB6A, RAP1A, RBM39, RC3H1, RHOT1, RO60, RPL22, RPL38, SAFB2, SAMHD1, SBDS, SEC11A, SELENOH, SERBP1, SERP1, SERPINB1, SFPQ, SHMT2, SIDT2, SLC20A1, SLC25A44, SLC38A2, SNW1, SPCS3, STK24, STK35, STYX, SUMO2, SUPT7L, SYF2, TMA7, TOMM70, TPT1, TRA2A, UBE2G2, VDAC3, WDR82, XPO6, YME1L1, ZMYM3, ZNF207, ZNF444, ZNF680

Column: 41467_2019_12713_MOESM6_ESM.xlsx-flat_sets_of_top_genes-Unnamed_74
Caption: GE dataset of human DLBCL samples available at time of this analysis with 498 patients**3**  Supplementary Data 3
Genes (20): AGPAT3, ARPP19, BCL6, CKAP4, DNASE2, EIF3B, IKZF1, INTS3, KLHL20, LARP4B, MSH6, NDE1, NHLRC2, PDCL, PICALM, RAB7A, RANBP2, UBTF, WEE1, WTAP

Column: 41467_2019_12713_MOESM6_ESM.xlsx-flat_sets_of_top_genes-Unnamed_76
Caption: GE dataset of human DLBCL samples available at time of this analysis with 498 patients**3**  Supplementary Data 3
Genes (291): ABCG4, ACTB, ADGRE1, ADO, AGAP4, AGAP9, AGPAT3, AICDA, AKAP5, AKT1S1, AKT3, ANKH, ANKRD33B, ANXA7, ARID5B, ARPC2, ASAP1, ATAD2B, ATF5, ATF7IP2, ATM, ATP2B1, ATP6V1G1, AUH, B2M, B4GALT1, BATF3, BCAS1, BIRC6, BLOC1S6, BMP2K, BTG1, C21orf91, C3orf52, CA12, CACNA1A, CACNA1D, CAMKK2, CANX, CBL, CCDC126, CCR7, CD24, CD40, CD53, CD58, CD59, CD80, CD86, CDC42EP3, CDV3, CENPV, CFLAR, CHFR, CIMAP3, CLIC2, CLK4, CNOT4, COL9A2, COPA, CPSF2, CREBRF, CRP, CRTAP, CYSLTR1, CYTH1, DCAF10, DDHD1, DENND4A, DGKD, DIAPH1, DIPK1A, DIPK2B, DMD, DNAH8, DNAJB6, DOCK10, DST, EAF2, ELAVL2, ELL2, ELMOD1, ENPP3, EPM2AIP1, EPS15, EPSTI1, EREG, ERP44, FAM120A, FAM171B, FAS, FBLN1, FBP2, FBXL3, FCER2, FKBP15, FNBP1, FOXP3, FSCN1, GCSAM, GGA2, GGT1, GIGYF2, GLT1D1, GNA12, GPATCH11, GPCPD1, GRIP1, GRK3, GYPC, HEATR5B, HIPK2, HNRNPD, HOMER2, HOXC4, HVCN1, IDS, IFIH1, IGSF22, IL13RA1, IL2RG, IL4I1, ISCU, ITGAM, JAK2, KCNIP2, KCNJ1, KCNMA1, KCNN2, KCTD12, KDM2A, KDM2B, KDM4C, KIAA1549L, KLF7, KYNU, LAT2, LCOR, LCP1, LCP2, LHFPL3, LIMA1, LPXN, LRCH1, LRCH3, LRRC18, LRRFIP1, LSAMP, LTB, LY75, MACO1, MAL, MALT1, MAP3K8, MED13L, MEF2A, MEF2C, MIIP, MKNK1, MLPH, MOB1A, MOB3C, MRTFA, MS4A1, MYEF2, NABP1, NCF2, NCOA2, NFIL3, NIBAN1, NIPA1, OLR1, OPN3, PALM2AKAP2, PAOX, PARM1, PARP14, PASK, PAX5, PAX6, PCDH9, PCDHGB7, PCDHGC3, PDCD1LG2, PDE4D, PLPP5, PLXNC1, POLR2J2, PPM1K, PPP4R3B, PRRT3, PTGIR, PTPN6, RAB21, RAB35, RAB8B, RANBP2, RAP1A, RAP2A, RAPGEF1, RASA1, RASGRP1, RASGRP3, RASSF2, RBFOX3, RHOF, RNF180, RNF19A, RPS17, RRAGD, RSRP1, RUFY2, RYR2, SAMSN1, SCPEP1, SEC11C, SERP1, SERPINA1, SETX, SFT2D1, SIPA1L1, SLAMF1, SLC12A3, SLC15A2, SLC15A4, SLC24A1, SLC6A16, SLC71A2, SLC7A6OS, SLC9A7, SMARCA2, SNCAIP, SNX11, SNX29, SOCS1, SPPL2A, ST3GAL3, ST8SIA4, STAM2, STAT5A, STAT6, SYPL1, SYT11, SYT17, TACC1, TAGAP, TANK, TCTN1, TEAD1, THSD7A, TIMM23, TLE4, TMCC3, TMEM174, TMEM273, TMOD1, TNFAIP3, TNFRSF14, TNFSF4, TRAF1, TRAFD1, TREML2, TRIM13, TRIM16, TRIM4, TRIO, TRPM7, TSC1, TSPAN33, TTLL3, UAP1L1, UBE2H, UBE2J1, UBXN4, UGT2B15, ULBP2, UVRAG, VASH2, VHL, VMP1, VSTM4, WDFY4, WDR44, WNT9A, YIPF2, ZBTB38, ZBTB8A, ZC3H7A, ZCCHC7, ZNF510, ZNF680

Column: 41467_2019_12713_MOESM6_ESM.xlsx-flat_sets_of_top_genes-Unnamed_77
Caption: GE dataset of human DLBCL samples available at time of this analysis with 498 patients**3**  Supplementary Data 3
Genes (192): ABI2, ACD, ACYP1, ADD3, ADGRA2, AFF3, AGPAT5, AIMP2, ALCAM, ALG5, ALG8, ALMS1, AMOTL1, ANKRD28, ANKRD36B, ANKRD54, ANXA2, APOLD1, ASF1A, ASF1B, ATP10A, ATP1B3, ATP5F1C, ATP5ME, ATP5MJ, ATXN10, BANK1, BLM, BMP3, BTG2, C1orf162, C1orf174, C21orf58, CACYBP, CALM1, CARHSP1, CASP2, CBX2, CCZ1, CD55, CDK2AP1, CENPF, CENPL, CENPW, CFAP20, CHPT1, CKAP4, CKS1B, COPS8, COXFA4, CPAP, CTNNAL1, CYP2R1, DNMBP, DPY19L1, DSTN, DTX1, ECI1, EI24, EXOSC10, FABP5, FBXO28, FCRL2, FEN1, FKBP5, FLOT1, GBA1, GGCT, GGH, GJC1, GLIPR1, GM2A, GOLIM4, GSTO1, GTF3A, GTPBP3, H2AC13, H2AZ2, HAT1, HIC2, HLTF, HMBS, HSBP1, HSP90AA1, IFT25, ING2, ING5, IRF2BPL, ITGB1, JPT1, KLHDC2, KRT10, LIX1L, MAML3, MCUR1, METTL17, MGAT4B, MORF4L2, MROH9, MRPL48, MRPS18B, MRPS21, MRPS25, MSL1, MT-CO3, MTMR12, NASP, NDUFB10, NFIA, NOP56, NR1H2, NSD2, NT5C2, NUCB2, NUDT3, NUMA1, OAZ3, OGFRL1, OSBPL8, PAG1, PAIP2, PERP, PGLS, PM20D2, PMM2, PPIA, PPP3CA, PRDX2, PSMB6, PYHIN1, RAB6A, RAP1GDS1, RAVER2, RBBP7, RBM17, REXO2, RHNO1, RIOX2, RNF168, RPA3, RRM1, S100A11, SDHA, SEC62, SEPHS1, SERINC5, SGPP1, SLC11A2, SLC16A1, SLC4A7, SLF1, SLX4, SMARCA4, SMTN, SMYD2, SNRPA1, SOD1, SOX11, SPC24, SPCS3, SRP72, SSBP1, SSX2IP, STK24, STMN1, STPG3, STRAP, TASP1, TCL1A, TENT4A, TENT4B, TFDP1, TGFBRAP1, THYN1, TMED10, TMEM14C, TMX4, TOMM70, TTC21A, TTC39C, TUBA1A, TUBA1B, TUBA1C, UBE2D3, UQCR11, URI1, VAPA, VTA1, WARS2, YBX1, ZFP1, ZNF639

Column: 41467_2019_12713_MOESM6_ESM.xlsx-flat_sets_of_top_genes-Unnamed_78
Caption: GE dataset of human DLBCL samples available at time of this analysis with 498 patients**3**  Supplementary Data 3
Genes (602): AARSD1, ABCC1, ABHD14A, ABHD3, ABI2, ABRAXAS2, ACAA2, ACAD10, ACP6, ACSF3, ACSL6, ACVR2A, ADA, ADCY7, ADD3, AFG2A, AGO2, AGPAT5, AK3, ALDH5A1, ALDOA, ALKBH1, AMOTL1, AMPD3, ANKLE2, ANKRD13C, ANKRD26, ANXA11, AP1S2, AP1S3, APBB1IP, APLP2, APOH, APPBP2, ARFGEF1, ARL10, ARL15, ARSG, ASB16, ATAD1, ATAD2, ATAD5, ATG14, ATP6V1E1, ATP9B, AZIN1, B4GALT6, BAG6, BARD1, BAZ2B, BBS4, BCDIN3D, BCOR, BEST3, BICD1, C14orf132, C17orf75, C18orf32, C18orf54, C19orf18, C21orf58, C5orf24, C9orf40, CA10, CACUL1, CADPS, CALML4, CAMSAP1, CAPRIN1, CARF, CARMIL1, CARS2, CASK, CBX2, CCDC136, CCDC141, CCDC183, CCDC93, CCNE2, CCNT2, CCSAP, CD27, CD38, CD8A, CDC5L, CDCA7L, CDK2AP1, CDK5RAP2, CDKN2AIP, CDKN2C, CDT1, CEACAM1, CENPP, CEP85, CEP97, CFDP1, CHD9, CHDH, CHML, CLSPN, COPG2, COX6B1, CPA6, CPEB1, CPEB3, CPM, CPNE2, CRLF3, CSE1L, CSH2, CSMD1, CSNK2B, CSPP1, CSTF2T, CTCF, CTNNAL1, CUX1, CUX2, CXCR4, CXXC5, CYP2J2, DAAM1, DCAF12, DCLK2, DDHD1, DDI2, DDR1, DDX18, DDX50, DGCR8, DHX30, DIPK1A, DIS3L, DNAJC9, DNMT1, DOCK7, DONSON, DPF3, DPP7, DPY19L3, DPY19L4, DPYSL2, DSTYK, DTNBP1, DYNC1H1, DYNC1I2, EAF2, EIF2B4, ELF2, ELFN2, EML6, EPC1, EPG5, EPOR, ERLIN1, ESR2, EXO5, EZH1, FAF1, FAM168B, FAM217B, FAM241A, FAM3B, FAM76B, FASTKD2, FBH1, FBXO11, FBXO43, FBXW2, FEM1B, FIGNL1, FKBP5, FZD3, GABARAPL1, GABPB1, GAREM1, GARIN4, GCFC2, GEMIN6, GFI1, GFOD1, GGA1, GIT2, GJC1, GKAP1, GLOD4, GNA13, GNRH1, GPATCH1, GPATCH8, GPLD1, GPR137C, GSK3B, GSS, H2AC4, H3-3A, HAUS2, HDHD2, HECTD1, HERC4, HEXD, HIBCH, HMBOX1, HMGB3, HMGN2, HMGXB4, HNRNPA3, HNRNPK, HNRNPU, HP1BP3, HPS4, HRK, HS2ST1, HSD17B12, HSPD1, HVCN1, ID3, IFI16, IFT56, IFT80, INO80, INTS15, IPO4, IQGAP3, IRS1, ITGAV, JADE1, KANK1, KANSL1L, KAT2A, KATNAL1, KATNAL2, KCNF1, KCNH2, KHNYN, KIAA0040, KIAA0232, KIAA1217, KIDINS220, KIF15, KIF18B, KIF2A, KIFAP3, KIFC1, KLC2, KLHL17, KLHL23, KLRK1, KRT71, LCK, LCMT2, LCORL, LEF1, LEMD3, LEPR, LIAS, LIN7B, LIN9, LMO4, LNPEP, LRIG1, LRRC37B, LTB, LTBP1, LVRN, MAP3K2, MAP3K4, MAP4, MAP4K3, MCM6, MCPH1, MCTP2, MCUR1, MDC1, MDFIC, MED13, MED20, MED25, METTL15, METTL17, METTL3, MEX3C, MIB1, MICB, MID1, MLLT10, MMD, MME, MON1B, MORN1, MPHOSPH8, MPHOSPH9, MPPE1, MRS2, MRTFB, MS4A1, MSI2, MT1H, MTERF4, MTF2, MYB, MYEF2, MYRFL, N4BP2L1, N4BP2L2, NARS1, NBEA, NBPF1, NCOA1, NEK4, NEK8, NEMF, NF1, NFATC3, NFATC4, NFYA, NLRP11, NOL12, NOL9, NPEPPS, NPFFR2, NREP, NSFL1C, NT5DC2, NUCB2, NUP58, NXPE3, OAS2, OR10A5, ORC4, OSBPL9, OVOL2, P4HA1, PANK2, PATE2, PCDH20, PCDH9, PCM1, PCNX4, PDE3B, PDE4DIP, PDPR, PDS5B, PEX11A, PGAP1, PGM2, PHF20L1, PHF7, PHF8, PIAS1, PIAS2, PIGN, PIK3AP1, POLE2, POLH, POLQ, PPIG, PPIL2, PPIL3, PPM1A, PPOX, PRAG1, PRAMEF12, PRDM15, PRDM2, PRDX2, PRKAB2, PRKAR2B, PRKCB, PRKD2, PRKG2, PRKRA, PRMT1, PROSER3, PRP4K, PRPF31, PRPF38A, PRPF40A, PRR3, PSMB7, PTAR1, PTBP2, PVRIG, PYGO1, RAB11A, RAB15, RAB3IP, RAD54B, RALGPS1, RANBP9, RASSF6, RAVER1, RAVER2, RB1CC1, RBFA, RBM15, RBM15B, RBM33, RBM4, RBMS1, RC3H2, RDM1, RERE, RFC1, RFC3, RFX7, RGS14, RHBDD1, RHOA, RHOBTB2, RIBC2, RIC1, RIPPLY2, RNASEH2B, RNASEL, RNF144B, ROR1, RRAGA, RRAS2, RSBN1L, RUBCNL, RUFY1, RUNX2, SALL2, SAP130, SAXO6, SBF2, SCAMP1, SCFD1, SCUBE3, SERHL2, SERINC5, SERPINB9, SESTD1, SF3B1, SGO1, SGO2, SGSM3, SH2B2, SH2D3C, SIAH1, SIRT5, SLAMF6, SLC1A4, SLC20A1, SLC23A1, SLC25A37, SLC9A1, SMAD1, SMAD2, SMAD5, SMARCA4, SMARCB1, SMC5, SMDT1, SMIM13, SMURF2, SNAPC3, SNED1, SOX11, SOX12, SP3, SPAG9, SPC25, SPDL1, SPEN, SPIN1, SPIN4, SRP14, SRSF10, SSMEM1, SSX2IP, ST3GAL3, ST3GAL4, STAM2, STAT1, STAU2, STIM2, STXBP5L, SUV39H2, SYCE1L, SYT11, SYT9, SYTL2, TAP2, TARDBP, TAS2R45, TBC1D1, TBX1, TENT4B, TFAM, THRSP, TINF2, TLK1, TLR6, TM2D1, TMEM201, TMEM219, TMEM263, TMEM68, TMPO, TMSB15A, TNFRSF17, TNFRSF21, TNFSF8, TNRC18, TNRC6A, TOP6BL, TRIM27, TRIM28, TRIM42, TRIM73, TRIOBP, TRMT5, TRNAU1AP, TRO, TRUB1, TSPAN3, TSTD1, TTL, TTN, TUBB, TUBB2A, TUBB2B, TUBB3, TUT7, UBE2D3, UBE2E2, UBE2T, UBE2V2, UBE2Z, UHRF1, UPF3A, UQCC2, URI1, USP44, USP49, USP6, USPL1, VAMP1, VPS13B, WDCP, WDR27, WEE1, WNK2, XKR6, XPNPEP1, XRCC4, XRCC5, XYLB, XYLT1, YEATS2, YPEL1, YTHDC2, YWHAQ, ZBTB10, ZCCHC2, ZDHHC13, ZDHHC2, ZFP3, ZMYM5, ZNF107, ZNF133, ZNF141, ZNF146, ZNF148, ZNF207, ZNF214, ZNF215, ZNF232, ZNF234, ZNF235, ZNF236, ZNF24, ZNF248, ZNF273, ZNF281, ZNF3, ZNF324B, ZNF331, ZNF385B, ZNF407, ZNF415, ZNF514, ZNF529, ZNF532, ZNF550, ZNF585A, ZNF585B, ZNF680, ZNF682, ZNF701, ZNF721, ZNF738, ZNF750, ZNF782, ZNF804A, ZNF813, ZNF827, ZNF83, ZNF93, ZSCAN29
